Paper: PMC11459634
Gene lists read by software from the paper's tables and supplementary files (Rummagene). Names were converted to human gene symbols, whatever the organism studied; row order is not kept.

Column: SC-015-D4SC05168H-s001.pdf-1-Atom
Genes (11): C2 C5 C3 C7 C12orf57 SUPT20H PLAC8 BBS9 C4A C9 C6
